Source: Rummagene, which extracts columns of genes from supplementary tables. Genes are given as human symbols even where the study used another organism, and not in the table's order.

Genes (1781): AAAS, AAGAB, AAK1, AAMP, ABCA5, ABCA6, ABCB6, ABCB8, ABCC5, ABLIM1, ABLIM3, ABR, ACAA1, ACAD10, ACAD11, ACAD8, ACAD9, ACADM, ACADVL, ACAP3, ACCS, ACIN1, ACOT7, ACOX2, ACSL1, ACSL3, ACSM3, ACSS2, ACSS3, ACTC1, ACTN2, ACYP1, ADAM15, ADAMTS1, ADAMTS9, ADAMTSL4, ADCK5, ADCY5, ADD1, ADGRD1, ADGRG1, ADGRL2, ADHFE1, ADIRF, ADNP, AFAP1L1, AFG2B, AGAP2, AGAP3, AGFG1, AGRN, AGTPBP1, AHSA1, AIMP1, AKAP1, AKAP12, AKAP8L, AKT1, AKT1S1, ALAD, ALAS1, ALDH1L1, ALDH9A1, ALDOA, ALG8, ALKBH3, ALKBH7, ALPK2, ALPK3, ALPL, ALS2CL, AMFR, ANAPC2, ANAPC7, ANGEL1, ANK1, ANK2, ANK3, ANKHD1, ANKRD10, ANKRD13A, ANKRD17, ANKRD2, ANKRD37, ANKRD39, ANKRD9, ANO1, ANTKMT, ANXA1, ANXA4, ANXA5, ANXA6, AP1B1, AP2A1, AP2M1, APBB1, APEX1, APMAP, APP, APRT, AQP1, ARAF, ARAP3, ARF3, ARFGAP1, ARFGAP2, ARGLU1, ARHGAP10, ARHGAP17, ARHGEF10L, ARHGEF11, ARHGEF40, ARHGEF9, ARID1A, ARID5A, ARL1, ARL15, ARL6IP4, ARMC8, ARMCX3, ARRB1, ARSA, ART3, ASAH1, ASB1, ASB10, ASB15, ASB2, ASH1L, ASIC3, ASPG, ASXL1, ATF1, ATG101, ATG16L2, ATG4B, ATG4D, ATIC, ATP13A3, ATP1A1, ATP2A2, ATP2B4, ATP2C1, ATP5F1B, ATP5MC1, ATP5MG, ATP6V1C1, ATP9A, ATRAID, ATRN, ATXN10, AUP1, AURKAIP1, AVPR2, AXIN1, B4GALNT3, B9D1, BABAM2, BAG6, BAZ2A, BBS9, BCCIP, BCL6, BCL7B, BCOR, BCS1L, BEX3, BHLHE40, BICD2, BID, BIN3, BLTP2, BMERB1, BNIP2, BRAP, BRD1, BRD4, BSDC1, BTBD2, BUB3, BUD23, BYSL, BZW2, C11orf21, C14orf180, C17orf75, C18orf32, C1QTNF1, C1S, C1orf122, C1orf198, C1orf52, C3orf18, C6, C6orf136, C8orf76, CA4, CAB39L, CABIN1, CACNA1C, CADM1, CADPS, CALCOCO1, CALM1, CALM3, CALU, CAMK2B, CAMK2D, CAMK2G, CAMTA2, CAP2, CAPN2, CAPNS1, CAPZB, CARD10, CARNS1, CARS2, CAST, CASZ1, CAV1, CAVIN3, CBFB, CBLB, CCDC107, CCDC141, CCDC174, CCDC47, CCDC50, CCDC80, CCM2, CCN1, CCND3, CCS, CCT2, CCT4, CD2BP2, CD36, CD44, CD59, CD81, CDADC1, CDC25B, CDC37L1, CDC42EP3, CDC42EP4, CDC42SE1, CDH2, CDIN1, CDIP1, CDK16, CDK18, CDK2, CDK5RAP2, CDKN1A, CDKN2C, CDS2, CELF1, CELF2, CELSR1, CENATAC, CENPT, CENPV, CEP192, CEP57, CEP63, CEP85, CEP89, CEP95, CES4A, CFAP20, CFAP410, CFAP61, CFDP1, CFI, CFL2, CGGBP1, CHCHD7, CHD3, CHD4, CHKA, CHN1, CHN2, CHRDL2, CHRM2, CHTOP, CIB2, CIMAP1B, CIRBP, CISD3, CIZ1, CKAP5, CKMT2, CLASP2, CLCN3, CLCN7, CLDND1, CLEC2B, CLIC5, CLINT1, CLK1, CLK4, CLN5, CLPTM1, CLPTM1L, CLTC, CLUH, CLYBL, CMAS, CMC1, CMTM3, CMYA5, CNN1, CNOT11, CNOT12, CNOT9, CNTNAP1, COASY, COBL, COG5, COL12A1, COL16A1, COL1A1, COL1A2, COL3A1, COL5A1, COL6A1, COL6A2, COL6A3, COLQ, COMTD1, COPG1, COPS3, COPS7A, COPZ1, COPZ2, COQ10A, COQ9, CORIN, CORO6, COX14, COX7A1, CPEB4, CPLX1, CPNE2, CPNE4, CPNE5, CPQ, CPSF1, CPSF6, CPT1B, CPVL, CREB3L1, CREB5, CREBBP, CREBZF, CREM, CRIP3, CRLF1, CRTAP, CRYAB, CSNK2A2, CST3, CSTF3, CTDSP1, CTIF, CTNNB1, CTNNBIP1, CTNND2, CTSA, CTSD, CTSF, CTTN, CUEDC1, CUL3, CUL4A, CUTA, CUX1, CXCL12, CYFIP1, CYFIP2, CYLD, CYP1A1, CYP2J2, CYREN, CYTH1, D2HGDH, DAAM1, DAB2, DAB2IP, DALRD3, DAPK3, DARS1, DBN1, DBNDD2, DBP, DCAF1, DCAF8, DCN, DCTN1, DCTN2, DCUN1D4, DCXR, DDAH1, DDO, DDRGK1, DDX17, DDX24, DDX39A, DDX41, DDX46, DDX5, DDX60L, DECR1, DEDD2, DELE1, DENND2B, DENND5A, DERL1, DERL2, DES, DGAT1, DGAT2, DGCR8, DGLUCY, DGUOK, DHDDS, DHPS, DHX16, DHX32, DHX38, DIAPH1, DIDO1, DIPK1B, DKK3, DLAT, DLG1, DLGAP4, DMAC2, DMD, DMKN, DMPK, DMTN, DNAAF3, DNAJA2, DNAJA3, DNAJA4, DNAJB11, DNAJB12, DNAJB2, DNAJB4, DNAJC4, DNASE1L1, DNM2, DNPEP, DNTTIP1, DOCK6, DOK7, DPM2, DPP7, DPYSL3, DPYSL4, DRC4, DROSHA, DSC2, DSP, DTNA, DUS1L, DUSP23, DUSP3, DUT, DVL3, DYRK1A, DYRK1B, DYRK2, DYRK3, DYSF, ECH1, ECHDC2, ECI2, ECM1, ECSCR, EDNRA, EDNRB, EED, EEF1A2, EEIG1, EFEMP2, EFNA1, EFR3A, EGFL7, EGFLAM, EGLN2, EGLN3, EHBP1, EHBP1L1, EIF2A, EIF2AK1, EIF2AK4, EIF2B5, EIF2S1, EIF4E3, EIF4G1, EIF5B, EIF6, ELAC2, ELN, ELOA, ELP2, EMC9, EMCN, EMD, EMG1, EMILIN1, EML3, EMP1, ENKD1, ENO2, ENTPD6, ENTREP1, EPAS1, EPB41L1, EPB41L2, EPC1, EPHB4, EPHX2, EPRS1, EPS15L1, ERBB2, ERCC2, ERF, ERG, ERMP1, ETFA, ETV1, EVL, EXOC6, EXOC7, EZR, F8, FAAP100, FABP3, FADS2, FADS3, FAIM2, FAM110B, FAM114A2, FAM120B, FAM219B, FAM222B, FAM50A, FANCL, FASTK, FASTKD4, FAU, FBH1, FBL, FBLN2, FBLN5, FBRS, FBXL15, FBXL3, FBXL6, FBXO11, FBXO3, FBXO31, FBXO32, FBXO42, FBXW5, FCN3, FERMT2, FEZ1, FEZ2, FGF1, FGF12, FHIP1B, FHIP2B, FHL3, FHOD3, FILIP1, FILIP1L, FIP1L1, FKBP10, FLNA, FLNB, FMC1-LUC7L2, FMNL1, FMNL3, FN3K, FNDC5, FNIP2, FOSB, FOSL2, FPGS, FPGT-TNNI3K, FRMD3, FRMD5, FSTL1, FTSJ3, FUBP1, FUZ, FXR1, FXR2, FXYD1, FYCO1, GAA, GABBR1, GABRA4, GABRE, GADD45B, GALT, GANC, GART, GATA2, GATB, GATD3, GATM, GBA2, GBE1, GBP2, GCNT2, GDI1, GET1, GFER, GFM2, GGNBP2, GGT7, GIMAP5, GLA, GLOD4, GLRB, GLS, GLUL, GMPR2, GNA12, GNAO1, GNAS, GNB3, GNL1, GOLGB1, GOLIM4, GOPC, GORASP2, GPAA1, GPBP1, GPD1, GPD1L, GPR108, GPR146, GPR22, GPRC5B, GPS1, GPSM1, GPT, GRB14, GRN, GRPEL1, GSK3B, GSN, GSTA4, GSTT1, GTF3A, GTF3C1, GTF3C5, GUK1, GYS1, HAGHL, HAND2, HARS2, HAUS4, HCFC1, HCFC1R1, HCLS1, HDAC6, HDAC7, HDGFL3, HDHD2, HDLBP, HECW2, HELQ, HERC1, HERPUD1, HES4, HEXB, HEY2, HHATL, HIC1, HIPK3, HIRIP3, HJV, HLA-DMA, HLA-DPB1, HLA-DQB1, HLTF, HMCES, HMG20A, HMG20B, HNRNPA2B1, HNRNPH3, HNRNPM, HOOK2, HOPX, HPS1, HSD17B4, HSDL2, HSPA14, HSPB7, HSPBAP1, HSPG2, HSPH1, HUWE1, HYAL2, HYCC1, HYI, IARS1, ICAM3, ID1, IDE, IDH3B, IDH3G, IER3, IFNGR1, IFRD1, IFRD2, IGF1, IGFBP2, IGFBP3, IGHMBP2, IGSF9B, IL11RA, IL17RC, IL1R1, ILF3, IMP4, IMPDH2, INO80E, INPP5J, INSYN1, INTS10, INTS11, INTS8, IP6K2, IP6K3, IPO11, IPO13, IQCJ-SCHIP1, IQGAP1, IQSEC1, IRF2BP2, ISLR, ISOC2, ITGA1, ITGA5, ITGA6, ITGA7, ITGB2, ITPA, ITPRID2, IVNS1ABP, JAG2, JAK2, JCAD, JKAMP, JMJD4, JOSD2, JPT1, JTB, JUP, KALRN, KANK3, KANSL1, KAT2A, KAT8, KCNAB2, KCNH2, KCNIP2, KCTD3, KDM1A, KDM2A, KIAA1217, KIF13A, KIF21A, KIF22, KIFC3, KLC1, KLC4, KLF13, KLF2, KLF6, KLHDC2, KLHDC8B, KLHL18, KMT5B, KRIT1, KTN1, LAMA4, LAMB1, LAMB2, LAMC1, LAMTOR1, LARP6, LAS1L, LCN10, LCNL1, LDB2, LDHB, LDLRAD4, LEMD2, LENG8, LETMD1, LGALS8, LHPP, LIMCH1, LIMS2, LIN7A, LIN7B, LIPA, LIPE, LITAF, LMF2, LMNA, LMO7, LMOD2, LPCAT4, LRP1, LRP4, LRP5, LRPPRC, LRRC14, LRRC8A, LRRFIP2, LRSAM1, LSM14B, LSP1, LTBP4, LUC7L3, LUM, LY96, LYSMD4, MACF1, MACROD1, MACROH2A1, MAF1, MAFK, MAGED1, MAGED2, MAGOH, MAMDC4, MAN1B1, MAN2A2, MAP2K5, MAP3K11, MAP3K12, MAP4, MAP7D1, MAPK3, MAPRE2, MAPT, MARCHF6, MARCHF7, MARF1, MARK2, MARK3, MASP1, MAST4, MAT2B, MAX, MB, MBD1, MBNL1, MBNL3, MBP, MBTPS1, MCF2L, MCM3, MCM7, MCMBP, MCRS1, MDC1, MDH2, MECP2, MED1, MED10, MED23, MED25, MEF2D, MEGF8, MEOX1, METRN, METRNL, MFGE8, MFN2, MFSD12, MGAT1, MGAT4B, MGP, MIB2, MICAL2, MICU1, MID1IP1, MIEF1, MINDY3, MIPEP, MITD1, MKKS, MKNK2, MLF1, MLF2, MLH1, MLIP, MMP19, MMP2, MMS19, MOB2, MOGS, MPDZ, MPP3, MPZ, MRAS, MRC2, MROH7, MRPL13, MRPL22, MRPL33, MRPL34, MRPL37, MRPL51, MRPL55, MRPL9, MRPS25, MRPS30, MRPS34, MSI2, MSL1, MTA1, MTA2, MTCH1, MTCH2, MTERF2, MTERF4, MTFR1, MTMR10, MTMR14, MTMR3, MTNAP1, MTOR, MTR, MTSS1, MTURN, MTUS1, MTUS2, MUS81, MXD4, MXI1, MXRA8, MYCBP2, MYH11, MYH14, MYL6, MYLK3, MYO1B, MYO1D, MYOM1, MYOM2, MYOM3, MYOT, MYPN, MYZAP, N4BP2L1, N4BP2L2, NAE1, NAGA, NAPA, NAPRT, NARS1, NAV1, NAXD, NBAS, NBEA, NBL1, NBN, NCAM1, NCF4, NCK2, NCOA1, NCSTN, NDRG2, NDRG4, NDUFA10, NDUFA6, NDUFAF3, NDUFAF5, NDUFAF6, NDUFB10, NDUFS6, NDUFV1, NEBL, NECAB3, NEDD4L, NEK9, NELFCD, NELFE, NEXN, NFATC4, NFIC, NFKB2, NFKBIA, NGDN, NHSL1, NID2, NINL, NIPBL, NIPSNAP2, NISCH, NKX2-5, NLRP1, NME3, NMRK1, NMRK2, NMT1, NNMT, NOAZFP, NOL3, NOL6, NOSTRIN, NOTCH4, NPR2, NPR3, NPTN, NR2C2, NR3C1, NR4A3, NRBP2, NRSN2, NSD3, NTN4, NUCB1, NUDT7, NUP214, NUP98, NXF1, OBSL1, OGA, OGT, OPA1, OPLAH, ORMDL1, ORMDL3, OS9, OSBPL1A, OTUD5, OXA1L, OXLD1, OXSM, P4HA2, P4HB, P4HTM, PACS2, PALLD, PALMD, PAM, PAMR1, PARD3, PARP10, PARVA, PATZ1, PBX3, PCBP4, PCCA, PCCB, PCDH1, PCDH9, PCED1A, PCGF2, PCGF5, PCID2, PCM1, PCOLCE, PCOLCE2, PCYT2, PDCD10, PDE1A, PDE1C, PDE7A, PDHA1, PDHB, PDK2, PDK4, PDLIM3, PDLIM7, PDZD2, PDZRN3, PELO, PENK, PER1, PERM1, PEX19, PEX5, PFKFB2, PFKFB3, PFKL, PFKP, PFN2, PGAP2, PGAP6, PHC2, PHF1, PHF11, PHF2, PHF21A, PHF23, PHKB, PHPT1, PHYKPL, PI4KB, PIAS1, PICALM, PIEZO1, PIGG, PIK3R1, PINK1, PIP5K1B, PITPNA, PITPNM1, PITRM1, PKIA, PKN1, PLA2G5, PLA2G6, PLAAT3, PLCL1, PLEKHF1, PLEKHG5, PLOD3, PLPP1, PLS3, PLTP, PLXNA2, PLXNB2, PLXND1, PMP22, PNISR, PNP, PNPLA7, PODN, PODXL, POFUT4, POLD2, POLG, POLR2B, POLR3E, POLR3H, POMC, POPDC2, POPDC3, POR, PORCN, POSTN, PPAN, PPFIA1, PPFIA4, PPIG, PPIL2, PPM1A, PPM1G, PPM1M, PPP1CB, PPP1R12C, PPP1R14A, PPP1R16A, PPP1R18, PPP1R7, PPP2R2A, PPP2R3A, PPP2R3C, PPP3CB, PPP3CC, PPP4C, PPP6C, PPP6R1, PRDM2, PRKACA, PRKACB, PRKAG2, PRKAR1A, PRKCH, PRMT2, PRPF38B, PRPF39, PRPF8, PRRC2A, PRRC2B, PSAP, PSMA1, PSMA4, PSMB10, PSMB4, PSMC4, PSMD1, PSMD11, PSMD13, PSME4, PSMF1, PSMG2, PTBP1, PTGDS, PTGES2, PTGFRN, PTP4A3, PTPA, PTPN5, PTPRB, PTPRM, PTPRU, PTS, PTTG1IP, PVR, PXDNL, PXN, PYGM, PYM1, QDPR, QKI, QSOX1, QTRT1, RAB11FIP3, RAB11FIP5, RAB15, RAB18, RAB23, RAB24, RAB2A, RAB34, RAB6B, RABGAP1, RABGAP1L, RABGGTB, RAD23A, RAD50, RAD51C, RALGDS, RAP1GAP2, RAPGEF1, RAPGEF4, RARA, RASGRP2, RASIP1, RASSF4, RBBP6, RBCK1, RBFOX1, RBFOX2, RBM14, RBM17, RBM24, RBM25, RBM26, RBM33, RBPMS, RBPMS2, RCAN2, RCE1, RCHY1, RCOR3, RELA, RER1, RETREG1, REV1, REV3L, REXO2, RFNG, RGMA, RGN, RGS1, RGS11, RGS3, RGS5, RHOC, RIC3, RILP, RILPL1, RIN2, RIPOR1, RIPOR3, RMDN3, RMP64, RNASEH2C, RNF10, RNF111, RNF123, RNF150, RNF166, RNF167, RNF187, RNF214, RNF220, RNF41, RNH1, RNPEPL1, ROBO4, ROGDI, RORC, RPA2, RPN2, RPRD1B, RRAGD, RRP12, RSAD1, RTKN, RTN4, RUSF1, RXRA, RXYLT1, RYR2, S100A16, S100A4, S100A8, SAMD1, SAMM50, SAP18, SAP30BP, SAP30L, SARAF, SAT1, SBF1, SBNO2, SCAMP3, SCFD1, SCHIP1, SCMH1, SCML1, SCN4B, SCN5A, SCOC, SCPEP1, SCRIB, SCRN2, SDC2, SDHB, SDR39U1, SEC16A, SEC24C, SEC31B, SEC61A1, SELENOO, SEMA4B, SEMA4D, SEMA6C, SEPTIN4, SEPTIN5, SEPTIN6, SEPTIN8, SERP1, SERPINB6, SESN1, SESTD1, SETD6, SETDB1, SETX, SF1, SF3B1, SGCA, SGCD, SGMS2, SGSM3, SH2D3C, SH3BGR, SH3BGRL3, SH3D19, SH3GLB1, SH3GLB2, SH3KBP1, SHARPIN, SHC2, SHFL, SHISA4, SHKBP1, SIGIRR, SIK3, SIL1, SIPA1, SIRT3, SIX5, SKIC2, SKIC8, SLBP, SLC10A3, SLC12A4, SLC12A9, SLC15A3, SLC15A4, SLC16A5, SLC19A2, SLC20A2, SLC22A5, SLC25A12, SLC25A27, SLC25A28, SLC25A39, SLC25A46, SLC27A3, SLC27A6, SLC29A1, SLC29A2, SLC2A4RG, SLC2A8, SLC35A2, SLC35D2, SLC35F5, SLC38A10, SLC39A3, SLC39A7, SLC3A2, SLC41A1, SLC44A1, SLC44A2, SLC46A3, SLC4A2, SLC4A3, SLC66A2, SLC7A2, SLC7A6, SLC7A8, SLC8A1, SLCO2A1, SLCO3A1, SLCO4A1, SLIT3, SLTM, SMAD4, SMAD6, SMARCA1, SMARCB1, SMARCC2, SMARCD3, SMG6, SMG9, SMIM20, SMTN, SMYD2, SND1, SNRK, SNRNP70, SNU13, SNX17, SNX2, SNX21, SNX24, SNX33, SORBS1, SORBS2, SORBS3, SPARC, SPARCL1, SPART, SPATA20, SPATA24, SPEG, SPG11, SPHKAP, SPIDR, SPMIP6, SPNS2, SPSB3, SPTAN1, SPTB, SPTBN1, SPX, SQSTM1, SRCAP, SRF, SRM, SRP54, SRPX, SRRM2, SRRT, SRSF1, SRSF4, SRSF7, SSH3, SSNA1, ST3GAL4, ST6GAL1, ST6GALNAC6, ST7, STARD13, STK11, STOML1, STRN, STRN4, STX10, STX4, STXBP2, STXBP6, SUPT5H, SURF2, SVBP, SYNE1, SYNE2, SYNGR1, SYNM, SYNPO, SYNPO2, SYS1, TACC1, TACC2, TAGLN, TAMALIN, TANC1, TAOK2, TAPBPL, TARBP1, TARBP2, TAX1BP1, TBC1D13, TBC1D14, TBC1D16, TBCD, TBX2, TBX5, TCAP, TCEA2, TCEAL1, TCEAL8, TCEAL9, TCF25, TCHP, TEAD1, TEAD3, TELO2, TENM2, TENT2, TESC, TFCP2, TFF3, TFG, TFIP11, TGFBI, TGM2, THAP4, THBS1, THBS4, THEMIS2, THNSL2, THOC1, THOC6, THRA, TIAL1, TIMM44, TIMMDC1, TIMP1, TIPARP, TJP2, TLE5, TLL2, TLN2, TMBIM1, TMBIM6, TMCC1, TMED5, TMEM100, TMEM109, TMEM123, TMEM134, TMEM150A, TMEM164, TMEM165, TMEM179B, TMEM184B, TMEM204, TMEM214, TMEM259, TMEM39A, TMEM53, TMEM63B, TMEM71, TMEM80, TMEM8B, TMEM94, TMOD1, TMTC1, TMUB1, TNC, TNFRSF14, TNFSF12, TNIK, TNIP1, TNIP2, TNK2, TNNI3, TNNT2, TNPO2, TNRC6A, TNS1, TOLLIP, TOM1, TOM1L2, TOP2B, TP53BP1, TP53I11, TP53I13, TP53I3, TPCN1, TPM2, TPP2, TPRN, TRA2A, TRA2B, TRADD, TRAK1, TRAP1, TRAPPC1, TRAPPC11, TRAPPC12, TRAPPC3, TRAPPC9, TRDN, TRIB2, TRIM27, TRIM28, TRIM41, TRIM47, TRIM54, TRIM55, TRIM7, TRIP10, TRIP12, TRIT1, TRMU, TRNAU1AP, TRPC4AP, TSC2, TSC22D2, TSC22D3, TSC22D4, TSPAN3, TSPAN32, TSPAN9, TSPO, TSPOAP1, TSPYL2, TSTD2, TTC1, TTC17, TTC38, TTC7B, TTN, TUT1, TXLNA, TXNDC5, TXNL4A, TYMP, TYW3, U2SURP, UACA, UAP1, UBALD1, UBALD2, UBE2G1, UBE2I, UBE2J2, UBE2Q1, UBE3B, UBE4B, UBL7, UBP1, UBQLN1, UBR3, UBR4, UBTF, UBXN1, UBXN6, UCHL5, UCK1, UCK2, UCKL1, UFSP2, UGP2, UNC119, UNC45B, UNKL, UPF1, UPP1, UQCC5, UQCRC1, URI1, USP16, USP2, USP21, USP25, USP31, USP39, USP40, USP47, USP48, UTRN, VAPA, VAPB, VASP, VCL, VEGFA, VEGFB, VIT, VLDLR, VPS13A, VPS13D, VPS39, VPS45, VPS4A, VPS51, VPS52, VRK2, VTA1, WAC, WAPL, WARS1, WASHC5, WBP4, WDR1, WDR13, WDR18, WDR26, WDR33, WDR41, WDR46, WDR6, WDR81, WDSUB1, WEE1, WLS, WNK1, WNK2, WRAP73, WRNIP1, XBP1, XIRP1, XIRP2, XPC, XPNPEP1, XPO5, XRN2, YARS1, YJU2B, YKT6, YLPM1, YPEL5, ZBED5, ZBTB1, ZBTB45, ZBTB47, ZC2HC1C, ZC3H4, ZDHHC18, ZDHHC3, ZDHHC4, ZDHHC5, ZEB2, ZER1, ZFAND1, ZFPL1, ZFYVE19, ZMIZ2, ZMYND8, ZNF276, ZNF318, ZNF410, ZNF511, ZNF512, ZNF513, ZNF514, ZNF579, ZNF580, ZNF581, ZNF638, ZNF75A, ZNF768, ZNF839, ZNRD2, ZNRF1, ZSCAN18, ZSCAN9, ZZZ3
Column: supp_gr.216721.116_Supplemental_Data_S2.xlsx-Heart_IR-TE-CALD1
Caption: Supplemental Material

Genes (2146): AASDHPPT, ABCA13, ABCA3, ABCA6, ABCA8, ABCB6, ABCB7, ABCC5, ABHD16A, ABI3BP, ABLIM1, ABLIM3, ACAD11, ACAD8, ACAD9, ACHE, ACKR3, ACLY, ACOT8, ACOX2, ACRBP, ACSF2, ACSF3, ACSL1, ACSL3, ACSL5, ACSM3, ACSS2, ACTN2, ACTR8, ACVR2A, ACY1, ADA, ADAM15, ADAM28, ADAM8, ADAMTS1, ADAMTS12, ADAMTS2, ADAMTS8, ADAMTS9, ADAMTSL4, ADAP1, ADCY5, ADD1, ADD3, ADGRD1, ADGRG1, ADGRG3, ADGRL2, ADGRV1, ADHFE1, ADK, ADM, ADNP, ADORA3, ADTRP, AEBP1, AFAP1, AFG2B, AGA, AGAP1, AGBL2, AGBL5, AGO4, AGPAT1, AGPAT3, AGR2, AGRN, AGTR1, AHCYL2, AJUBA, AKAP12, AKAP19, AKAP6, AKAP8L, AKT1, ALAD, ALB, ALDH1A2, ALDH1L2, ALDH3A1, ALMS1, ALOX12, ALOX15B, ALPL, AMACR, AMFR, ANAPC10, ANAPC2, ANGPTL1, ANGPTL2, ANK2, ANKH, ANKRA2, ANKRD13A, ANKRD27, ANKRD29, ANKRD37, ANKRD39, ANKRD9, ANKS6, ANPEP, ANXA1, ANXA5, AOAH, AP3B1, APBA3, APBB1, APBB1IP, APBB2, APLN, APMAP, APPBP2, AQP3, AQP5, ARFGEF1, ARFRP1, ARG1, ARGLU1, ARHGAP12, ARHGAP24, ARHGAP30, ARHGAP45, ARHGAP6, ARHGAP8, ARHGEF11, ARHGEF16, ARHGEF2, ARHGEF26, ARHGEF28, ARID1A, ARID2, ARID5A, ARID5B, ARIH1, ARL1, ARL13B, ARL6, ARMC2, ARMC3, ARMC8, ARMC9, ARMCX4, ARRB1, ASAP2, ASPH, ASXL2, ATF3, ATF7IP, ATG101, ATG5, ATL2, ATOH8, ATP10A, ATP10D, ATP11C, ATP1A1, ATP2A2, ATP2B4, ATP2C2, ATP5F1B, ATP5F1E, ATP6V0B, ATP6V1C1, ATP8A1, ATRN, ATXN1, ATXN2, AUP1, AURKB, AURKC, AUTS2, AVIL, AVL9, AXIN1, B4GALNT3, B9D2, BABAM2, BACE2, BAIAP2, BAMBI, BANK1, BAP1, BATF3, BAZ1A, BAZ2A, BBC3, BBS1, BBS7, BCAP29, BCAR3, BCAS1, BCCIP, BCL2L1, BCL3, BCL6, BCL9L, BCOR, BHLHE40, BICD1, BICD2, BICDL2, BID, BIN1, BIN3, BIRC3, BLMH, BLTP2, BLTP3B, BMAL1, BMF, BMP4, BMPR2, BPIFA1, BRAP, BRAT1, BRD1, BSDC1, BTK, BUB3, BUD23, C11orf16, C14orf132, C16orf86, C16orf89, C18orf32, C19orf44, C1QTNF1, C1QTNF3, C1QTNF7, C1S, C1orf122, C1orf159, C1orf35, C1orf52, C20orf96, C21orf91, C22orf15, C3orf52, C7orf57, C8orf82, C9orf72, CA1, CA4, CAB39L, CABLES1, CACNA1D, CACNA1H, CACNA2D2, CACNA2D4, CACNB3, CADM1, CADPS2, CALCA, CALM3, CALML4, CALU, CAMK2D, CAMP, CAMSAP2, CAMSAP3, CAPN1, CAPN13, CAPN5, CAPN7, CAPN9, CAPZB, CARD9, CARMIL1, CASC3, CASK, CAST, CASZ1, CAV1, CBFA2T3, CBLB, CBS, CBY1, CCDC149, CCDC17, CCDC174, CCDC191, CCDC39, CCDC50, CCDC78, CCDC80, CCDC82, CCDC93, CCL2, CCND3, CCNG2, CCR10, CD101, CD163, CD163L1, CD164, CD274, CD2BP2, CD300LF, CD36, CD37, CD40, CD44, CD47, CD53, CD58, CD59, CD69, CD7, CD72, CD79B, CD80, CD86, CDC42BPA, CDC42BPB, CDC42EP3, CDC42EP4, CDC73, CDCA3, CDH11, CDH24, CDH26, CDH6, CDK1, CDK17, CDK18, CDK2, CDK20, CDK5RAP2, CDKN1A, CDKN1C, CDKN2A, CDKN2C, CDRT4, CDS2, CELF2, CELSR1, CELSR2, CEMIP, CEMIP2, CENPN, CENPV, CEP192, CEP250, CEP295, CEP85, CEP89, CES4A, CFAP100, CFAP157, CFAP251, CFAP298, CFAP410, CFAP46, CFAP95, CFD, CFDP1, CFI, CFL2, CFP, CGGBP1, CGN, CHAMP1, CHD6, CHD9, CHERP, CHI3L1, CHI3L2, CHKA, CHL1, CHN1, CHN2, CHPF2, CHRDL2, CHTOP, CHUK, CIAO3, CIMAP3, CIRBP, CISD3, CKAP2, CKLF, CLDN15, CLDN7, CLDND1, CLEC10A, CLEC12A, CLEC2B, CLIC3, CLIC5, CLINT1, CLIP4, CLK1, CLK4, CLMN, CLN5, CLPTM1, CLSTN1, CLSTN3, CLTC, CMC1, CMIP, CMTM3, CNKSR1, CNNM3, CNOT12, CNOT3, CNTN6, CNTRL, COASY, COBL, COBLL1, COG1, COG2, COG4, COG5, COG7, COL13A1, COL18A1, COL1A1, COL1A2, COL27A1, COL3A1, COL4A3, COL4A5, COL5A1, COL6A1, COL6A3, COL6A5, COL6A6, COMMD3, COMMD7, COPS3, COQ10A, CORO1B, COX19, COX7A1, CPAP, CPNE5, CPSF6, CPVL, CPZ, CRAMP1, CRBN, CREB5, CREBBP, CREBZF, CRLF1, CRLS1, CRMP1, CRTC1, CRTC2, CRYAB, CRYZ, CSF1R, CSPP1, CST3, CSTF1, CSTF3, CTNNAL1, CTNNB1, CTNNBIP1, CTNNBL1, CTSA, CTSF, CTTNBP2NL, CTU2, CUL3, CUX1, CWC15, CWF19L2, CXCL12, CXCL3, CYB561D2, CYBA, CYFIP2, CYLD, CYP1A1, CYP27A1, CYP4B1, CYP4X1, CYREN, CYRIA, CYSTM1, CYTH1, CYTH4, CZIB, DAAM1, DAB2, DALRD3, DAPK3, DAZAP1, DBP, DCAF1, DCAF5, DCBLD2, DCDC2B, DCLK1, DCP1B, DCSTAMP, DCUN1D4, DDAH1, DDB2, DDIT3, DDRGK1, DDX24, DDX31, DDX39A, DDX41, DDX46, DDX47, DDX5, DDX60L, DEDD, DEDD2, DEK, DENND1A, DENND1C, DENND2D, DENND4A, DERL1, DERL3, DGAT2, DGUOK, DHPS, DHRS13, DHRS7B, DHX15, DHX32, DHX37, DHX58, DHX8, DIAPH2, DIDO1, DIMT1, DIPK1B, DIXDC1, DKC1, DKK3, DLAT, DLEC1, DMD, DMXL1, DNAAF3, DNAAF8, DNAH10, DNAH11, DNAH12, DNAH17, DNAH3, DNAI1, DNAJA2, DNAJA4, DNAJB12, DNAJB5, DNASE1L1, DNM2, DNM3, DNMBP, DNMT1, DOCK2, DOCK5, DOCK6, DOK2, DOLPP1, DPEP1, DPM2, DPP8, DPYD, DPYSL3, DRC3, DRC7, DRC9, DRG2, DSP, DTHD1, DTL, DUS2, DUSP10, DUSP2, DUSP23, DUSP26, DUT, DVL2, DYNC2I1, DYNLT4, DYRK2, DYSF, DZIP1L, E2F5, EBF1, EBNA1BP2, ECH1, ECI2, ECPAS, ECRG4, EDEM2, EDEM3, EED, EFHC2, EFR3A, EFTUD2, EGFL7, EHBP1, EHBP1L1, EHD1, EIF2AK4, EIF2B5, EIF2D, EIF2S1, EIF4E3, EIF4G1, EIF6, ELAPOR1, ELMO2, ELMO3, ELMOD2, ELOA, EMC9, EMCN, EMG1, EMID1, EMILIN1, EML1, EML2, EML4, EMP3, ENO2, ENOPH1, ENPP5, ENTPD5, ENTREP1, EPAS1, EPB41L3, EPB41L5, EPC1, EPC2, EPCAM, EPG5, EPHA1, EPHA4, EPHB4, EPHB6, ERBIN, ERF, ERI2, ERICH3, ERN1, ERP27, ESR1, ESRP1, ESRP2, EVA1A, EXOC3L1, EXOC3L4, EXOSC9, EXT2, EZH2, EZR, FAAH, FABP6, FADS3, FAM110A, FAM120B, FAM120C, FAM13B, FAM174B, FAM20A, FAM20C, FAM219B, FAM3B, FAM3D, FAM50A, FAM50B, FAM76B, FAM81B, FANCC, FANCI, FANK1, FAP, FASTKD4, FAT1, FAT4, FBLN2, FBN1, FBXL17, FBXL19, FBXL5, FBXO3, FBXO32, FBXO42, FBXO5, FBXW5, FCMR, FERMT3, FGD6, FGF9, FGFR3, FGFR4, FGG, FGGY, FHAD1, FHIP1B, FILIP1, FKBP10, FKBP1B, FKBP2, FMC1-LUC7L2, FMN1, FMNL2, FMNL3, FMO1, FOS, FOSB, FOSL2, FOXA2, FOXK2, FOXM1, FOXRED1, FPGS, FREM1, FRMD6, FRY, FRYL, FSAF1, FSTL1, FUBP1, FUZ, FXR1, FXYD1, FYCO1, FYN, FZR1, G6PD, GABPB1, GADD45B, GALNS, GALNT17, GALNT2, GAREM1, GAS2L1, GATM, GBGT1, GBP2, GCNT1, GCNT2, GDPD3, GFER, GFM2, GFPT2, GFUS, GIGYF2, GIMAP4, GLA, GLCCI1, GLCE, GLDN, GLI4, GLIS3, GLMN, GNAI1, GNB3, GNG2, GNLY, GNPAT, GOLGB1, GOLIM4, GORASP2, GPAA1, GPAM, GPATCH2, GPC3, GPC4, GPD1L, GPHN, GPR84, GPRC5B, GPRIN2, GPSM1, GRAMD1C, GRAMD2B, GRAMD4, GRAP2, GRB14, GRB7, GRIA1, GRK5, GRN, GSE1, GSK3B, GSN, GSTA4, GSTT1, GTF2A2, GTF2H4, GTF3A, GTF3C3, GUCY1A1, GULP1, GZF1, H2AC6, HAAO, HACE1, HACL1, HAPLN3, HAS1, HCFC1R1, HCFC2, HCLS1, HDAC7, HDLBP, HEBP2, HECTD2, HECW2, HEMK1, HENMT1, HERC3, HERPUD1, HES1, HES4, HES6, HEXB, HEXIM2, HGF, HHIP, HID1, HIGD1B, HIPK2, HIRIP3, HIVEP3, HLA-DMA, HLA-DMB, HMBS, HMCES, HMG20A, HMGCR, HNMT, HNRNPA2B1, HNRNPM, HOXA3, HOXB7, HPN, HSBP1L1, HSD17B14, HSF1, HSPA14, HSPA4, HSPB7, HSPBAP1, HSPBP1, HSPH1, HTT, HUWE1, HYCC1, IBTK, ICAM3, ICAM5, ID3, IDE, IFI16, IFITM10, IFNGR1, IFRD1, IFRD2, IFT140, IFT25, IFT27, IFT43, IGF1, IGFBP3, IL10RA, IL17D, IL17RB, IL17RE, IL18BP, IL18R1, IL1R1, IL1R2, IL24, IL2RG, IL33R, IL7, ILK, IMP3, IMPDH2, INF2, ING3, INO80E, INPP4A, INPP4B, INPP5A, INSIG1, INSIG2, INTS10, INTS14, INTS3, INTS6L, IP6K2, IPO11, IQCK, IQGAP1, IQSEC2, IRF2BP2, IRF4, IRF5, IRX3, ISLR, ITGA1, ITGA2B, ITGA4, ITGA5, ITGA6, ITGAE, ITGB2, ITGB4, ITGB6, ITIH3, ITK, ITM2A, ITM2B, ITPA, IVNS1ABP, IZUMO1, JADE2, JAM3, JCAD, JMJD1C, JOSD2, JPT1, JSRP1, JTB, JUND, KANSL1L, KANSL2, KAT5, KAT6B, KAZALD1, KCNAB2, KCNH2, KCNMA1, KCTD13, KCTD3, KDM2B, KDM6B, KHDRBS1, KIAA0408, KIAA1217, KIF22, KLC4, KLF13, KLF3, KLF6, KLHDC2, KLHDC9, KLHL29, KLHL3, KLHL36, KLK1, KLK11, KMT2A, KMT5B, KPNA1, KPNA5, KRR1, KRT7, KRTCAP3, KTN1, KYAT1, KYNU, L3HYPDH, LAD1, LAG3, LAMA4, LAMB1, LAMB3, LARP6, LAT, LBR, LCK, LCN10, LCN2, LCNL1, LDAH, LDHB, LDLRAD1, LDLRAD2, LDLRAP1, LENG8, LGALS3BP, LGALS8, LGR6, LHFPL2, LIG1, LIG4, LIMCH1, LIN37, LIN7A, LIN7B, LIPA, LMAN2, LMAN2L, LMCD1, LMF1, LMNA, LMNB1, LMO2, LOXL1, LOXL3, LPCAT1, LPCAT4, LRATD1, LRBA, LRIF1, LRP1, LRP12, LRP2, LRPPRC, LRRC1, LRRC23, LRRC34, LRRC45, LRRC61, LRRFIP2, LRRK1, LRRK2, LSAMP, LSM1, LSM6, LSP1, LST1, LTA4H, LYNX1, LYPLAL1, LYRM9, LZIC, MACO1, MAEA, MAGED1, MAGI3, MAL, MALT1, MAMDC4, MAN1B1, MAN2B1, MAP2, MAP2K5, MAP2K6, MAP3K1, MAP3K12, MAP3K4, MAP3K7, MAP3K8, MAP4K2, MAP6, MAPK13, MAPK3, MAPK8, MAPKAP1, MAPRE2, MARCHF1, MARCHF5, MARCHF6, MARCHF7, MARCO, MARK1, MARK2, MAT2B, MAX, MBNL1, MBNL2, MBOAT2, MBOAT7, MBP, MBTPS1, MCEMP1, MCM3AP, MCM9, MCMBP, MCOLN1, MCOLN3, MCUB, MDC1, MDGA1, MECP2, MED23, MED26, MED31, MEF2C, MEF2D, MEIS1, MEPCE, MERTK, METRN, METTL13, METTL3, MFGE8, MFSD12, MFSD2A, MFSD6, MFSD8, MGME1, MGP, MIA3, MIDEAS, MIDN, MINDY3, MINK1, MIOS, MITD1, MKKS, MKLN1, MKNK2, MLLT3, MLPH, MLST8, MMP19, MMP2, MMP25, MMP28, MNMIP1, MOB3C, MOGS, MORC3, MORN1, MOSPD3, MPDZ, MPG, MPP1, MPZL2, MRC2, MRGPRF, MRPL34, MRPL43, MRPS14, MRPS25, MRPS34, MRTFB, MS4A3, MSANTD4, MSH6, MSL1, MSL2, MSLN, MSR1, MST1R, MTA2, MTCH1, MTERF2, MTMR10, MTMR14, MTMR2, MTOR, MTR, MTRR, MTSS1, MTURN, MUC1, MVD, MVK, MX2, MXD1, MXD4, MXI1, MXRA8, MYBL1, MYH11, MYH14, MYL3, MYL4, MYL5, MYO18A, MYO1B, MYO1D, MYO1E, MYO1F, MYO5A, MYO7B, MYOM2, MZF1, N4BP1, NAA25, NAA30, NAB2, NARS1, NAT1, NAV1, NAV2, NBL1, NBN, NCALD, NCAM2, NCBP2, NCF4, NCKAP1L, NDC1, NDFIP2, NDRG1, NDUFAF6, NDUFV1, NECAB3, NEDD4L, NEDD9, NEK6, NEK9, NELFE, NENF, NFATC1, NFIC, NFIX, NGLY1, NHERF2, NHLRC3, NHSL3, NID2, NIN, NINJ2, NINL, NIPAL3, NLE1, NME9, NMT1, NOSTRIN, NOTCH4, NOVA2, NPAT, NPDC1, NPHP4, NPL, NPNT, NPTN, NR4A2, NR4A3, NRDC, NSD1, NSL1, NSMF, NT5C, NT5DC2, NT5E, NTM, NTNG2, NUCB1, NUDT12, NUDT14, NUDT5, NUDT7, NUP205, NUP214, NXPH3, OARD1, ODAM, OGT, ORMDL3, OS9, OSBPL3, OSBPL6, OSCP1, OSGEPL1, OSR2, OTULIN, OXA1L, OXLD1, OXNAD1, P2RY2, P4HA2, P4HB, P4HTM, PABIR2, PADI2, PAFAH1B3, PAK1, PALLD, PALM, PALM3, PALMD, PAM16, PAOX, PAPSS2, PAQR6, PARD3, PASK, PATZ1, PAX8, PAXX, PC, PCBP4, PCED1A, PCGF2, PCGF5, PCK2, PCNX1, PCOLCE, PCOLCE2, PCSK2, PCTP, PCYOX1L, PCYT2, PDCD1LG2, PDCD2L, PDE1C, PDE5A, PDE8B, PDE9A, PDGFRA, PDIA5, PDK2, PDLIM3, PDS5B, PDXP, PEG10, PELO, PENK, PER3, PEX19, PEX3, PFKFB3, PFKL, PFKP, PGAP1, PHACTR1, PHACTR2, PHACTR3, PHETA1, PHF11, PHF14, PHF19, PHF21A, PHF23, PHF7, PHKB, PHRF1, PICK1, PIGK, PIGQ, PIGT, PIH1D1, PIK3CB, PIK3IP1, PIK3R1, PIK3R4, PINK1, PINLYP, PIP4P1, PITPNA, PITPNM2, PITRM1, PJA1, PJA2, PKD2, PKHD1L1, PKMYT1, PKP1, PKP3, PLA2G4F, PLAGL1, PLBD1, PLCB1, PLCB3, PLCB4, PLCD1, PLCH2, PLD1, PLEKHA1, PLEKHA7, PLEKHG4, PLEKHG5, PLOD2, PLOD3, PLP1, PLRG1, PLS3, PLSCR4, PLTP, PLXDC2, PLXNA2, PLXNB2, PLXNC1, PMEPA1, PMM1, PMP22, PNKD, PNP, PODXL, POFUT2, POGK, POLD1, POLR1B, POLR1H, POLR2B, POLR2H, POLR3E, POMC, POMT2, PON2, POPDC2, POR, POSTN, POU2F2, PPARG, PPFIA3, PPIG, PPM1A, PPM1G, PPM1M, PPME1, PPP1CB, PPP1R14A, PPP1R16B, PPP1R1B, PPP1R35, PPP1R3F, PPP1R7, PPP1R9B, PPP2R1B, PPP3CC, PPP4C, PPP4R1, PPP5C, PPP6C, PPP6R1, PPP6R2, PPT2, PPWD1, PQBP1, PRDM1, PRDM2, PREB, PRELID3A, PREX1, PREX2, PRG2, PRKAG2, PRKCB, PRKCZ, PRKG1, PRMT6, PRPF38B, PRPF39, PRPF8, PRR29, PRR5L, PRRC2B, PRRT2, PSCA, PSD, PSMA3, PSMA7, PSMB10, PSMB4, PSMC3IP, PSMC4, PSMD1, PSMD11, PSMF1, PSORS1C1, PSRC1, PTBP1, PTER, PTGFR, PTGS1, PTGS2, PTH1R, PTK2B, PTP4A3, PTPA, PTPDC1, PTPN13, PTPN6, PTPN7, PTPRB, PTPRE, PTPRM, PTPRN2, PTS, PTTG1IP, PUM3, PWP2, PWWP2A, PYM1, QSOX1, QTGAL, QTRT1, R3HDM4, RAB11FIP4, RAB11FIP5, RAB17, RAB18, RAB24, RAB2A, RAB30, RAB37, RAB3GAP2, RAB5IF, RAB6B, RAB8A, RABEP2, RABGAP1, RABGAP1L, RABGGTA, RABGGTB, RAC3, RAD50, RAD51C, RAD54L, RADIL, RAI1, RAI2, RALGPS1, RANBP9, RAP1GAP, RAP1GAP2, RAP1GDS1, RAP2C, RAPGEF1, RAPGEF4, RAPGEF5, RARA, RARS1, RASAL2, RASAL3, RASGEF1A, RASGRF1, RASGRF2, RASIP1, RASL10A, RASSF1, RASSF4, RASSF5, RBBP6, RBM18, RBM20, RBM26, RBM33, RBM45, RBM47, RBP5, RBPMS, RBPMS2, RC3H2, RCAN2, RDH11, RDH14, RECK, REEP5, RELA, RELT, REPS2, RER1, RESF1, RETREG1, REV3L, RFC4, RFNG, RFX2, RGL2, RGL4, RGN, RGS1, RGS19, RGS5, RHBDD2, RHOU, RIDA, RILP, RIN2, RIN3, RIPK2, RIPOR2, RIPOR3, RMDN2, RMDN3, RMI2, RNASEH2B, RNASEH2C, RNASET2, RNF103, RNF111, RNF146, RNF149, RNF166, RNF217, RNF25, RNF34, RNF41, RNF8, RNPEP, ROBO2, ROBO4, RORA, RPGR, RPLP2, RPP40, RPRD2, RPS6KA1, RRAGD, RRP1B, RS1, RSAD1, RSF1, RSPO2, RSPRY1, RTEL1, RTKN, RTKN2, RTN4, RTTN, RUNX1, RUSC1, RUSF1, RUVBL1, RXRA, RXRG, S100A16, S100A2, SAAL1, SAC3D1, SAMD1, SAMD3, SAP30L, SARM1, SART1, SAT1, SBNO2, SC5D, SCAF4, SCARA5, SCARB1, SCHIP1, SCML1, SCML4, SCN1B, SCO2, SCPEP1, SCRIB, SCRN2, SCTR, SDC2, SDCBP2, SDK1, SEC16A, SEC23IP, SEC24A, SEC24C, SEC61A1, SELENBP1, SELP, SEMA4A, SEMA6A, SENP3, SEPHS2, SEPTIN11, SEPTIN5, SEPTIN6, SERPINB6, SERTAD3, SESTD1, SETD2, SETDB2, SF3B2, SFTPC, SGCA, SGCE, SH2D3C, SH2D4A, SH3BGR, SH3BGRL3, SH3BP5L, SH3D19, SH3GLB1, SHISA4, SHKBP1, SHROOM3, SIGLEC1, SIK3, SIL1, SIPA1, SIPA1L2, SIRT7, SKIC3, SKIC8, SLA, SLAMF1, SLAMF8, SLC12A7, SLC12A9, SLC15A3, SLC15A4, SLC19A1, SLC1A3, SLC1A5, SLC20A2, SLC22A5, SLC25A24, SLC25A25, SLC25A35, SLC25A40, SLC25A46, SLC26A9, SLC27A3, SLC29A1, SLC35F5, SLC37A4, SLC38A10, SLC38A2, SLC38A5, SLC39A10, SLC39A3, SLC39A6, SLC3A2, SLC44A1, SLC45A4, SLC46A3, SLC4A2, SLC52A2, SLC5A6, SLC5A9, SLC6A6, SLC7A8, SLC9A5, SLC9A9, SLC9D1, SLCO2B1, SLCO3A1, SLCO4A1, SLIT3, SLK, SLTM, SMAD6, SMAP1, SMARCA2, SMARCA4, SMARCAD1, SMARCAL1, SMARCD2, SMARCD3, SMC1A, SMC6, SMCHD1, SMG6, SMG7, SMG9, SMOX, SMTN, SMYD3, SNAP25, SNAPIN, SNCG, SND1, SNED1, SNRNP40, SNU13, SNX13, SNX24, SNX8, SOCS2, SORBS1, SORBS2, SORL1, SPAG5, SPARC, SPATA13, SPATA2, SPATA7, SPEF2, SPHK2, SPIDR, SPIN4, SPMIP6, SPNS2, SPOCK2, SPON2, SPP1, SPTAN1, SPTBN1, SRA1, SRC, SRCAP, SREBF2, SREK1, SRF, SRP54, SRPRB, SRSF1, SRSF7, SSH3, ST6GALNAC1, ST6GALNAC3, ST6GALNAC4, ST6GALNAC5, ST6GALNAC6, ST7, ST7L, STAC3, STAG1, STAMBP, STARD13, STARD3, STARD5, STAT6, STEAP3, STIM2, STIMATE, STK17A, STK26, STK3, STK32C, STK38L, STOML1, STON1, STRIP1, STRN4, STX3, STX4, STX6, STXBP2, SULF2, SUPT3H, SUPT5H, SUPT6H, SURF2, SUSD1, SYNGR1, SYNM, SYNPO2, SYT8, SYTL2, TACC1, TACC2, TACC3, TAF2, TAL1, TAMALIN, TANC1, TANK, TAPT1, TBC1D14, TBC1D16, TBC1D2, TBC1D30, TBX2, TBX3, TBX5, TBXAS1, TC2N, TCAP, TCEA3, TCEAL1, TCEAL9, TCF12, TCF25, TCF4, TCHP, TDP1, TDRD9, TEAD1, TECPR2, TEDC1, TEF, TEFM, TEKT3, TENT2, TENT4B, TEX10, TEX2, TFCP2, TFEC, TFG, TFIP11, TFPI2, TFPT, TFRC, TGFBI, TGM1, THAP2, THBS1, THBS2, THEMIS2, THNSL2, THOC1, THOP1, THRA, THYN1, TIAL1, TJP2, TJP3, TK1, TK2, TLE5, TLE6, TLN2, TM6SF1, TM9SF4, TMBIM6, TMC4, TMC8, TMCC1, TMCC2, TMCC3, TMEM100, TMEM121, TMEM123, TMEM126B, TMEM131, TMEM139, TMEM150A, TMEM163, TMEM164, TMEM165, TMEM177, TMEM18, TMEM201, TMEM208, TMEM222, TMEM223, TMEM237, TMEM242, TMEM25, TMEM39A, TMEM51, TMEM53, TMEM62, TMEM8B, TMTC2, TMUB1, TMX3, TNC, TNFAIP2, TNFRSF12A, TNFRSF4, TNFSF12, TNFSF4, TNFSF8, TNIP1, TNNI2, TNNT3, TNPO2, TNRC6B, TOM1, TOP1MT, TOX2, TP53I11, TP53I3, TP53INP1, TPD52, TPK1, TPR, TRA2A, TRAF1, TRAF3, TRANK1, TRAPPC11, TRAPPC12, TREM1, TREML1, TRERF1, TRIB2, TRIM2, TRIM25, TRIM29, TRIM41, TRIM47, TRIM7, TRIO, TRMT1, TRPC4AP, TRPC6, TRPV2, TRRAP, TSC1, TSC2, TSC22D2, TSC22D3, TSEN34, TSN, TSPAN1, TSPAN15, TSPAN17, TSPYL2, TSTD1, TSTD2, TTC39A, TTC7A, TTC8, TTI1, TTLL10, TTYH3, TUBA4A, TUT1, TUT7, TXK, TXLNA, TXNDC5, TXNIP, TXNRD1, TYMP, TYMS, TYW3, U2SURP, UAP1, UBA3, UBA5, UBALD1, UBALD2, UBAP2, UBASH3B, UBE2A, UBE2D1, UBE2G1, UBE2I, UBE2Q2, UBE2Z, UBE3C, UBL7, UBN2, UBR1, UBR4, UBR7, UBTF, UBXN1, UBXN4, UCHL5, UCK2, UGP2, UHMK1, ULK2, ULK3, ULK4, UNC119, UNC45A, UNKL, UPF1, UPP1, UQCC5, UQCC6, USB1, USP15, USP30, USP31, USP36, USP38, USP40, USP43, USP46, USP53, VAMP4, VARS2, VASP, VCAM1, VCL, VEPH1, VIPR1, VPS13B, VPS13C, VPS16, VPS26B, VPS36, VPS45, VPS50, VSIG4, VWA3B, VWA5A, WASHC4, WASHC5, WDFY3, WDFY4, WDR11, WDR33, WDR41, WDR48, WDR54, WDR86, WFDC3, WIPF1, WNT2B, WWC3, WWP2, XBP1, XKRX, XPC, XPR1, XRN1, XRN2, YAE1, YARS1, YIPF2, YPEL5, ZBTB1, ZBTB16, ZBTB21, ZBTB47, ZBTB49, ZC3H13, ZC3H15, ZCCHC14, ZDHHC18, ZDHHC19, ZDHHC3, ZDHHC5, ZDHHC6, ZEB1, ZEB2, ZFAND1, ZFAND2A, ZFAND3, ZFAT, ZFP1, ZFYVE19, ZFYVE28, ZGPAT, ZMYM1, ZMYND15, ZNF174, ZNF175, ZNF185, ZNF189, ZNF202, ZNF213, ZNF251, ZNF276, ZNF358, ZNF385A, ZNF385B, ZNF414, ZNF423, ZNF438, ZNF449, ZNF462, ZNF473, ZNF507, ZNF511, ZNF512, ZNF514, ZNF518B, ZNF579, ZNF580, ZNF623, ZNF644, ZNF646, ZNF800, ZNF84, ZNRD2, ZSCAN25, ZSCAN9, ZUP1, ZZEF1
Column: supp_gr.216721.116_Supplemental_Data_S2.xlsx-Lung_IR-TE-SERPINA1
Caption: Supplemental Material

Paper: PMC5668942 (part 5 of 9)
